Paper: PMC5785776
Gene lists read by software from the paper's tables and supplementary files (Rummagene). Names were converted to human gene symbols, whatever the organism studied; row order is not kept.

Column: mmc2.xls-Table_S3_myotubes-Unnamed_0
Caption: level are represented in Figure 4. The statistically differentially expressed genes are listed in **Table S3**  Document S2. Tables S3 and S4
Genes (76): MT-ND3, H2AC12, TYMS, HSPA4L, BIRC5, MKI67, ZMAT3, CIMAP3, H3C8, TAF3, PTCHD4, H2AC13, BCL2L1, NUSAP1, RRM2, HJURP, NDRG4, BAX, KIF4A, CDC42EP3, HR, TIGAR, DTL, EPS8L2, PARPBP, ARHGEF37, PTP4A3, H3C3, NCAPG, BUB1, NECTIN4, LYNX1, DDB2, OSBPL3, ABCA12, CAT, PBK, FAM111B, RRM2B, CDKN1A, CKAP2L, GNAZ, BLM, CYFIP2, CLSPN, AMPH, KIF20A, IQGAP3, MCM10, DEPDC1, XPC, DNAI3, TMEM72, ASPM, SPATA18, MDM2, DDIT4L, ATP2A1, PPM1D, FST, TUBA8, TOP2A, ESCO2, PLIN4, FDXR, GDF15, ABCA4, IGFBP5, MASP1, H3C2, HSP90AA1, MYL10, A2M, TNFRSF10C, NHLH2, DLGAP5

Column: mmc2.xls-Table_S3_hepatocytes-Unnamed_0
Caption: level are represented in Figure 4. The statistically differentially expressed genes are listed in **Table S3**  Document S2. Tables S3 and S4
Genes (29): PCNP, CYGB, ACER2, MDM2, MT1G, GDNF, TIGAR, CCDC90B, RRM2B, PPM1D, MT1X, EDA2R, ASTN2, PTCHD4, MT1H, MT1F, PLK2, DDB2, CDKN1A, MT1M, HR, HES2, HSPA4L, TRIM22, CSTB, TYMS, MT-ND3, POLH, MT1E

Column: mmc2.xls-Table_S4_myotubes-Unnamed_0
Caption: level are represented in Figure 4. The statistically differentially expressed genes are listed in **Table S3**  Document S2. Tables S3 and S4
Genes (17): TRIB1, TTN, LDAF1, MYH3, NEB, CRPPA, PALLD, TMEM161B, NCAM1, DMD, KDM5A, COL25A1, NUP188, PDSS2, MYH8, MLLT3, WHAMM

Column: mmc2.xls-Table_S4_hepatocytes-Unnamed_0
Caption: level are represented in Figure 4. The statistically differentially expressed genes are listed in **Table S3**  Document S2. Tables S3 and S4
Genes (31): HNRNPA2B1, UBA3, MINK1, INTS1, CALR, LRP5, MDM2, DYNC1H1, WNK1, SEC16A, LDHA, ITGB4, IGF2R, NOLC1, F12, PABPC1, UGDH, FN1, ZHX2, CTSZ, MYO18A, MYO7A, CDK5RAP3, ABCC3, DDB1, SREBF2, TJP1, EIF3A, TBCEL, TRIP12, EIF2AK4
